Paper: PMC13523458
Source: Rummagene, which extracts columns of genes from supplementary tables. Genes are given as human symbols even where the study used another organism, and not in the table's order.

Column: v1.xml-Table_4-Target_antigen
Genes (9): CD38, KLRK1, FLT3, GPC3, ERBB2, CD19, MSLN, CD7, EGFR
